Paper: PMC8923442 (part 1 of 4)
Gene lists read by software from the paper's tables and supplementary files (Rummagene). Names were converted to human gene symbols, whatever the organism studied; row order is not kept.

Column: pntd.0010166.s009.xlsx-S2B_Table-Unnamed_3
Caption: 8.446, and the miR-3923-3p the most downregulated with a log2 fold change of -6.518 (**S2A Table**)  Differentially expressed miRNAs in muscle cells during differentiation or after ZIKV infection.(A) Differentially expressed miRNAs in mock myotubes over mock myoblasts; (B) Differentially expressed miRNAs in mock myotubes over mock myoblasts and their validated targets; (C) Differentially expressed miRNAs in ZIKV-infected myoblasts; (D) Differentially expressed miRNAs in ZIKV-infected myotubes; (E) Differentially expressed miRNAs in ZIKV-infected myoblasts and their validated targets; (F) Differentially expressed miRNAs in ZIKV-infected myotubes and their validated targets.(XLSX)  Click here for additional data file
Genes (1456): MSH6, TMBIM6, PTPN14, PDCD4, CYBA, TBC1D8B, STOM, MMP16, CYP20A1, MYH9, SIPA1L1, SLBP, MARVELD1, WDR76, XPO6, CALM2, S1PR3, KIFC1, ICOSLG, CYB561A3, SLC22A4, SAMD5, ECHS1, ETFRF1, CAV1, ABL2, TCEAL1, CASKIN1, UNC5B, DPYSL2, HMBOX1, DKK1, TSPYL1, NIN, CKAP4, ZNF101, MBD2, NECTIN3, NKD1, DNAJC19, TUSC3, NME4, SH3D19, ARPC1B, PROX1, CRIM1, LPCAT1, NID1, TRIM25, DDN, NHERF2, MYLK, YWHAQ, TAX1BP3, PTGES3L, STAT6, CSE1L, RYBP, ESCO2, BCOR, GRAMD1B, H2BC17, PRKCSH, CLIP4, ATXN1, PAWR, ASB11, PGGHG, ARHGAP27, CASZ1, SPTBN2, ARID5B, PHACTR2, HNRNPD, ATP1A2, POU2F1, LPIN1, MBNL3, HEG1, CEP120, VAV3, CKAP5, H2AC21, CD44, ABCB1, NPNT, PLK2, CXCL12, SLC35D1, PFKP, LIX1L, WDR11, ITGBL1, TGFB2, MT-CO1, ASPNAT, TGOLN2, ALG10B, PCNX2, PLXNB2, KCNK6, PPP2R1B, CPOX, MSRB3, C2CD4C, ITGA3, MT-CO2, SHB, NRP2, USP18, CENPM, H6PD, EPHA7, MAD2L1, FOXF2, STPG1, KPNA2, TUBA1B, NETO2, SPIN4, PCDH10, GPD1, PM20D2, MROH8, PLPP4, GPRC5C, CAMK2N2, RAB30, NCAPG, SPTLC2, CBX5, KIF18B, CMBL, IFTAP, SLC20A1, SLC5A5, RAB22A, NUP98, PCBD2, SIRPA, HSP90AA1, AKR1C3, TRIOBP, CDKN3, SYT12, UBE2D4, ATP5F1C, ARHGEF39, GREM2, SLC39A6, LCLAT1, ID3, MIA3, HMGN3, SESN3, CDCA4, SUV39H1, CACNA1H, DUSP28, DMAC2L, INPPL1, DCBLD2, H2AC11, GOLIM4, RBBP8, HECW2, LAMA5, PTGIS, BRCA1, TRIM4, CASP2, METTL14, ERI1, KANSL1L, DDT, ANO6, KDM5A, SDC3, CCP110, DLGAP5, SLC38A4, SGPL1, CTSS, PPP1R12B, PNMA2, CA9, PLCG2, PLPP3, PCDH9, RO60, MTDH, SIGLEC15, SF3B2, OSBPL10, DNAJC10, HBEGF, PNPLA2, TES, CPS1, DPY19L1, PMAIP1, BCL10, SOCS1, ALDH18A1, ADSS2, DRAM1, CTPS2, CSRP1, PIK3C2A, TRIM63, MYBL2, CAPN5, NREP, ZNF486, LOX, ZNF724, STN1, PCLAF, MX2, SEMA3C, HMGCS1, ZC2HC1C, MMS22L, CORO7, MMP2, ZNF85, TRIM59, SAMD12, H4C5, OXSR1, MYH10, MYO6, SMIM15, ENAH, FZD6, CTSB, MYLK3, TPD52, ABLIM1, YWHAZ, NRP1, SCRG1, PALS1, RGS4, SEPTIN8, SETD7, C1orf50, ZNFX1, CCDC77, SVIL, MLLT6, FSCN1, SREBF1, MARCHF4, CANX, WIPF2, RIN2, GK5, P4HA1, SEMA5A, SVEP1, FOSB, MICAL2, LAMB1, EPCIP, SEC31B, KIF2C, TRIM45, HAUS6, L1CAM, ZNF136, PEAK1, BCKDK, UQCR11, CBX2, PTER, ACAP2, RAB13, SMARCD1, YEATS2, HIP1, NDUFA2, CECR2, SIRAL2, PTPRF, DLC1, CTNND1, SERPINE1, CHAF1A, BRI3BP, CAP1, DEK, SLC35F2, CCNF, TSPAN13, KLHL42, CNOT12, RRM1, NF2, STC2, TRIM32, SPOCD1, HMGB1, POU3F3, UGT2B4, PPARGC1B, MGAT5, SLC26A7, LYPD6, MINPP1, SEC61B, E2F7, DSN1, CCN4, COPA, MCM2, KCNK3, NECAB3, POLE, PKHD1, NDRG1, LAMA4, SEC24D, AXIN2, E2F2, HASPIN, APLN, ATP6V1A, FOXM1, MEAK7, IER5, ASIC4, CCDC18, CRACD, FXYD1, ANKRD52, GPR137C, PLEKHH2, HNRNPA0, ABCC5, RNF207, CENPO, PHKA1, LIAS, UGCG, FHL3, PDGFRB, CYP2U1, MACROD2, OIP5, PIM3, MEF2A, CACNA1C, CERK, PGAM1, ACSBG1, ZNF681, ZSWIM6, PPL, HIVEP1, ZNF654, TIMELESS, RFC2, SHROOM3, AK4, ZNF347, HLX, RNF122, BMP2, GNG5, MYB, PKIA, TGFBR3, POPDC1, ZFP36, IER3, GNG12, MAN2B2, CHML, CHAF1B, CKAP2, INPP5F, CCDC69, NCAPG2, CD82, CBX1, MED23, ABCD2, GMNN, MMP14, FMNL2, RBM3, UGDH, EEIG2, HRH1, HK2, HMOX1, RBMS2, SAPCD2, FBXL2, SCIN, NUDT21, COA4, TMEM45A, EGR3, COLEC12, RAB11FIP1, FHL2, TNKS2, AGL, SLC8A1, PHAX, SLC16A1, SLC2A1, ASCC3, C19orf47, SLC29A2, HMMR, SLC12A7, MBNL1, JADE3, KIF14, GTF2F2, TFCP2L1, MGAT4A, CAND1, CBL, C6orf132, CMIP, TM4SF1, ARSJ, CARD10, RASL10B, ATP7A, KIF23, FGF10, FAM168A, CILK1, MAN2A1, ATP13A3, MICB, HES4, CALM1, BNIP3L, LMNB1, IKBIP, ADAM9, ATAD2, C21orf58, PLGRKT, SEL1L3, SLC40A1, KREMEN1, MRE11, PLS3, MAPRE3, POGLUT3, MIS18BP1, TMEM185B, PDLIM3, BAMBI, NUCKS1, KCTD16, SPTLC3, F2R, MSN, COL6A1, RBL1, NFIL3, CIAO2B, CPLX1, RCCD1, LPP, TBX1, STAMBPL1, NDUFB3, BUB1, FN3K, KIF22, DIRAS3, THBS2, SCARA3, SS18, TBC1D9, H3C2, TMOD2, CALHM5, FAM234B, PLAUR, ATP8B1, RFC5, TATDN2, IL6R, PHKG1, TXLNA, GNAT1, SLC16A3, CTHRC1, FGF2, MAMLD1, HSD17B7, PRKCA, ANO7, DPY19L3, CKB, PRELID2, POFUT1, NDST1, RBPJ, ITGA5, DENND5A, NPAT, ACTG1, GPR137B, ESPL1, SND1, MYO1D, MCRIP2, COL9A2, HLA-E, ZWINT, ZNF124, FGF5, IGFBP4, ATP9A, CALR, TMEM64, TNS3, MYO1B, COG2, ACTA1, ATP2A2, LURAP1L, FBXO30, UBXN7, INCENP, KDM6B, SLITRK4, SPECC1L, UBE2S, NEK2, RBFOX2, CBFA2T3, SEC61A2, FAF2, ECE1, SMYD1, TUBB, NCEH1, UBR7, PTGR2, PAIP2, PACSIN1, TWF1, MELK, ROCK1, CARNS1, SACK1D, LMOD3, CA12, MAN1C1, H2BC5, UBA6, ID2, NDUFA3, GSG1, SORD, H2AX, NDUFB5, CENPI, KRAS, MAPK10, SIRT4, PALM2AKAP2, HES2, TRIM56, NEURL1B, VASH1, LETM2, ANAPC16, HMGB3, VIM, LGALS8, COBLL1, CAVIN4, DPYSL5, INKA2, PIK3C2B, COL12A1, H1-5, PLOD2, AR, TRAM1, CDKN1A, PDK1, TNFRSF10D, TFPI, CNTROB, MRPL34, STRIP2, SMO, XRCC2, H3-3B, SBK1, SSRP1, NUDT5, STIL, ITGA2, TOPBP1, SSR1, AMOTL2, DAB2, TAF5, BSG, FKBP9, SCD, ZNF589, RAB15, NDE1, NAV1, GNAL, H2BC18, ZNF699, PRKD2, PTTG1, TSKU, SLC25A34, MOB1A, POGK, STX6, SIAE, FKBP14, DEPDC1B, PTGFRN, MPZL1, RNPEP, ZNF385D, PDE12, SMURF2, CYBRD1, CTTNBP2NL, HNRNPA1, PTPN9, HEXIM1, CHEK1, FBLIM1, ARPC5, TCTN2, DEGS1, PRSS23, CCND2, H2BC9, TCF7L1, ZNRF1, CDKN1C, PRKD3, ZNF138, HAS2, PNP, ETS1, UQCC6, MN1, SLC16A4, PRIM1, RHOC, CACNA1E, STAG2, FRK, CLCC1, AFG2A, ZDHHC20, MCM4, NASP, ULK3, MTA2, LTAP1, KLHL40, LBR, VPS28, FBN2, THY1, SLC15A2, FHIP2A, PIP4K2A, TACC1, AHR, COL8A1, TENM3, GPR146, KLHL9, SMAD7, H2BC12, GJA1, HSPB8, ACTN4, BIRC3, SAMD15, TTPAL, MYO9B, ADM, CRISPLD2, SUSD5, CDK6, RASSF1, INVS, ATL3, EZH2, HAUS8, SLC7A14, RFC3, BCAM, TOP2A, MPP2, SLC1A5, GJC1, STRADB, PTBP3, PLAAT3, H1-4, GEM, HFE, EGF, VLDLR, TIGD1, ATP1B4, C22orf39, CPEB3, FOXP1, LDHA, SLC1A1, EML4, LGALS1, PTBP2, TUBB4B, HINT1, PPM1L, PAPPA, KPNA5, BRCA2, EPG5, SF3B3, H2BC15, ANKFY1, HDIP1, CMTM6, RAB3GAP1, PGK1, PADI2, CPAP, SEC23B, NFASC, EGLN3, LIMD2, IL7R, RNF150, DOCK5, F3, DBF4, HIPK3, BLCAP, IFT56, DDAH1, ABCG2, ERP27, L2HGDH, KIAA1549L, ENPP1, CREG2, ADAMTS5, MT-ND5, JPT2, ANP32E, GSTM3, RRAD, TIMM8A, TCAF1, MET, ROR1, SEPTIN11, ZNF430, SH2D5, EZR, RTN4RL1, NBL1, PEG10, CERCAM, ARCN1, MVK, STAT1, GMPR, ZNF217, XYLT2, IFITM1, MAP3K14, NT5C1A, KDM2B, SURF4, COTL1, PPP1R12A, ROCK2, HOXA7, AKAP1, ZNF395, MYPN, EPHA2, CITED2, GLRX, SMC5, PGPEP1, TSPAN7, HOXC8, ZNF695, CXCR4, PFAS, SEC23IP, CDCA3, GPM6B, G2E3, CEMIP, SLC35B4, ARHGEF18, MED11, CAD, TNFSF4, CTR9, ADAR, SPC24, GPRIN3, PIGM, MLEC, ABCC1, FAXC, FAM9C, IRS2, SLC2A5, PI4K2B, SELENON, ERO1A, COX6C, FJX1, SPTLC1, PTK6, CDON, HIF1A, ENTPD7, MCFD2, CENPN, WNT4, ATP8B2, DRC8, CADM1, REEP3, UQCR10, RHBDL2, MOB1B, KCTD12, DTWD2, CPNE1, ANKRD13B, TOGARAM2, EGFR, TNFAIP2, ANK1, CRYBG1, RACGAP1, MT-CYB, CD274, NCOA3, ANTXR1, OMA1, MYLK4, FZD9, WWC1, TUB, CDH2, BAZ1B, LIPH, KIRREL1, MCMBP, NSD2, NUP155, SRPK1, KCNJ15, TMEM119, CYRIB, NAPEPLD, CILP2, VEGFA, PTPRJ, SIPA1L3, HOXA13, ZNF726, AP1S1, CA5B, KCNJ12, SLC12A2, SLX4, MAP1LC3B, GDNF, PLXNA2, PHLPP1, SYNGR2, CFL2, DIAPH2, ITM2C, IRS1, STK17B, CERS2, WDR62, STEAP3, SUPT16H, HMGXB4, RBM38, IGF1R, CASP8, MCTP1, LASP1, SGK3, TLCD2, CYCS, NUP50, ACVR2A, LAMP1, CDC5L, SLC2A3, CKAP2L, PRR11, RASSF4, RNF145, AARS2, CD36, APLP2, RIMS3, MX1, UMPS, DEPDC1, SELENOI, CCN1, CCDC88C, MYBL1, E2F1, C12orf60, SETBP1, CLMP, KCND3, SLC38A5, FDFT1, SACK1H, QSOX1, CYP1B1, KIF11, SEMA3E, CHD1, COA5, TRIP11, GPRC5A, MYOM2, LAMTOR5, HMGA2, AP2B1, SHC1, CTBP2, IQCJ-SCHIP1, CHSY1, CEP135, C2orf72, ZBTB20, FDPS, ZNF439, DPP9, FKBP5, HNRNPU, TTF2, NTM, OS9, CMKLR1, MMAB, HACD2, SLC43A3, HHIP, FUT4, FOS, ZBTB7C, CXCL16, KNL1, H2AC12, LLGL1, UBTF, ASB16, TOR1B, PCBD1, RFTN2, DCLRE1B, MT-CO3, RASAL2, PPTC7, SCML2, FXYD5, RBM12, HSP90B1, TPST2, IGF2BP1, CCNA2, CDC20, USP6, UGGT1, MFSD2A, DMD, PKP1, ACKR3, PBX3, IGF2BP3, CDC7, ZSWIM7, TIGD6, ADAMTS1, RAB8B, IL6, ROBO1, EEF1A2, SORCS2, KLHL3, VCL, BRIP1, RAD18, GXYLT1, UQCRQ, BID, TRAF4, PPARGC1A, CDCA7, FPR1, CLTA, SRL, MAP1B, EXT1, H2BC13, YWHAH, SESTD1, FBXL20, CHST14, PTGS1, GREB1L, SERPINH1, BASP1, FZD2, TGFBR2, POLE4, CPE, ARL13B, CPM, DSEL, SEMA6B, AHNAK, SCARF1, UBE2C, OBSCN, KCNN3, H3C10, MYO5A, LACTB, EFHD2, EDN1, FOLR1, KIF20B, ELAVL2, DSP, RAB17, CPA4, GM2A, DDOST, ZMYM1, AGMAT, DTX4, TMT1A, FGF1, ARPIN, CCNB1, DISC1, PTBP1, IL6ST, EFNA1, ADSL, LAMC1, GBP3, SEMA4B, FAT3, ENO1, RIF1, WIPF3, IHO1, NCAPD3, PAXX, TANGO2, SGO1, MLXIP, ATP8A2, FMNL3, FICD, MECOM, TCF4, FNIP2, ITGB2, RAD51, C3, NCAM2, GINS4, TNNI1, CDCA8, ASF1B, JAG2, POLD3, LFNG, NFIC, GLI2, NPR3, CCN2, SEC22C, CDC25A, TPM2, DNMT3B, OLFML2B, CREBL2, BRWD3, SIM1, PRIM2, DNMT1, NUCLEOLIN, GANAB, LUZP1, TPM4, STARD4, ZC3HAV1, ANKRD13A, LYSET, SLC30A7, ACTB, SYAP1, FGFR4, PRKCD, SUSD1, XIRP2, ALDH1L2, ATP2B1, UNC119B, SDR42E1, HSPA13, SHISA9, CCNE2, INSIG1, CBX7, SUZ12, EFEMP2, GFPT2, KRABD2, LDLR, GEN1, DIAPH1, WFIKKN2, ACTR2, USP1, BCAS1, CCSAP, ABHD2, RNF40, PLEKHG5, TLCD3A, LRIG1, CAVIN1, PRDM1, SRGN, FANCM, WWC2, SMCHD1, H2BC11, SMARCD2, ZBTB38, PGM3, SATB1, PRRC2C, MOCS2, HOGA1, NXN, NCR3LG1, PFKFB3, ACO1, NR3C1, IL10RB, CEBPA, CXCL8, RPA1, LMAN1, NMT2, NUP188, STK35, WDR97, PKMYT1, CPT1A, MTX3, FNBP1L, P4HB, TMEM131L, LRIG3, GLCE, CDK18, PTTG1IP, MAPK7, SLC7A5, PJVK, GNAI1, SSTR1, TBL2, FERMT2, ARF6, POFUT4, FZD8, TIAM1, PRKN, FRMD6, DMPK, THBS1, GINS1, RRAGD, MASTL, BCL2L11, RPS6KA5, POLQ, SLC7A11, MTUS1, SLC26A2, NCAPD2, POR, DOCK11, INHBA, MT-ND1, SSX2IP, DLG3, HES6, ABLIM3, NOTCH2, DLG5, MTSS1, MLXIPL, POC1A, TAGLN2, STK4, DNAJC9, SYTL3, FSTL4, AURKA, CCND1, KCTD11, FLNA, RP2, ERAP1, TRAM2, PSD3, H2AZ1, TLR4, SPRING1, SEMA7A, REEP4, PTPRO, ZNF367, TWIST1, TNFRSF10B, SNAI2, RHPN1, FAM151B, ZBTB18, STOX2, PDIA6, TPR, SYT6, RAB35, SERP1, TLN1, PPFIA4, ERLIN1, HPSE, PXDN, GNAI2, GNB5, LMNB2, CALU, SSPN, TK1, TSPAN14, DDX39B, CHD7, CEP164, OCRL, LIF, RECK, NUP205, SORBS2, CCDC80, SMC4, MMP1, CERS1, HDAC7, PTGER4, LIN54, VASN, MKI67, SOAT1, RRM2, PTMA, AFF3, LAD1, DNAH17, SSR2, ZNF850, CEP152, LYN, MEX3C, PPM1K, PACS2, PXK, ITGB3, PLEKHA8, SYNCRIP, ATF5, RNF26, KCNIP3, PFDN4, TLR6, MYOCD, SLC39A10, GINS2, WDR1, RCC2, CDK2, SAR1A, GALNT10, NTN4, LRRC20, MT-ATP6, CRLF1, RPH3AL, UBASH3B, CDT1, ADAMTS4, SMC1A, RASGRP3, GATM, PGAP4, IL1RAP, SRSF9, PITPNM3, ITGB1, ARID3A, ESRRA, KPNB1, B4GALT1, UHRF1, VANGL1, AP1S3, RAB9B, KBTBD8, MALT1, FOXL1, CD2AP, PCSK9, TSPAN2, UBL5, SYT1, CENPK, TUBA1C, KLHL11, RNF125, RSBN1, RPS6KL1, WASF2, E2F8, FNDC3A, PHF13, LATS2, SHISAL1, PTK7, PALM, BHMT2, CASP8AP2, B3GALNT1, RTL10, MSMO1, PIK3CD, MAP3K3, BICDL1, SORT1, ADCY7, BRMS1L, GPRC5B, TP53, TNPO1, SHCBP1, GABARAPL1, POLA2, BUB1B, MEA1, WEE1, CIT, TRIM72, SPC25, EXO1, TMOD3, PLK1, LZTFL1, SFXN2, HMGB2, SMDT1, ARF3, WNT5A, RTN2, ZBTB8A, TACC3, MFAP5, DCUN1D2, B3GNT5, MANEAL, NDUFB6, SUV39H2, CRK, GALNT2, SMIM14, FAM91A1, TMTC1, LIPG, RPN2, NUS1, SLC16A9, CDC6, NLRC3, TM9SF3, GCC1, RASA2, SF3A3, CPEB2, JAG1, SLC29A1, CENPL, SENP1, SMAD3, SDC4, BEX2, MREG, SLC71A2, SH3BGRL3, FEN1, RCAN3, CELSR3, NPBWR1, NUCB1, ZNF268, ABL1, MGST2

Column: pntd.0010166.s009.xlsx-S2E_Table-Unnamed_3
Genes (64): EFNA1, NUDT3, PPM1D, GPR153, EPHA2, TGFBI, SP110, CASZ1, ZNF665, NIPAL1, SOCS1, RBM4B, RNF152, PLAU, LSP1, MKNK2, CCNF, SCD, S1PR1, FAM43A, SYNPO2L, SAMD9L, PLSCR1, GBP4, REEP1, MAFF, ATF3, IRF1, ICAM1, EIF2AK2, STPG1, ARL5B, CXCL16, PNP, SLC46A3, HLA-F, GPM6B, TNFSF10, DLX2, APOL6, MXD1, MFSD2A, CRISPLD2, BAMBI, TRPM3, CREBRF, CDCP1, PNPT1, ESM1, MX2, KITLG, IFFO2, IL7R, RRAD, RAB7B, CLEC17A, LMOD3, KLHL15, C3, KLLN, EREG, DNAJB9, THBD, GAB2

Column: pntd.0010166.s009.xlsx-S2F_Table-Unnamed_3
Genes (38): CMTM4, RASSF2, KLHL40, ABCC1, PML, ENO1, GADD45A, EPCIP, STRBP, C3orf38, GET1, CNP, C1orf21, PRKD2, H2BC12, PTMA, ELF4, TRAFD1, MYC, CD36, YEATS2, ACTR3B, ERRFI1, GLI3, SCRG1, PRSS23, CACNG8, FLNA, GOLGA8B, NLGN2, CARHSP1, FGF7, ADM2, ACTB, CASTOR2, CTDSPL, TRIB1, PTBP1

Column: pntd.0010166.s008.xlsx-S1A_Table-S1A_Table_Upregulated_genes_in_mock_myotubes_over_mock_myoblasts
Caption: (miRNAs not being included herein), including protein-coding and long non-coding RNAs (Tables 1 and **S1A and S1B**)  Differentially expressed genes in muscle cells during differentiation or after ZIKV infection.(A) Upregulated genes in mock myotubes over mock myoblasts; (B) Downregulated genes in mock myotubes over mock myoblasts; (C) Upregulated genes in ZIKV-infected myoblasts over mock myoblasts; (D) Downregulated genes in ZIKV-infected myoblasts over mock myoblasts; (E) Upregulated genes in ZIKV-infected myotubes over mock myotubes; (F) Downregulated genes in ZIKV-infected myotubes over mock myotubes.(XLSX)  Click here for additional data file
Genes (1495): SIM1, TP63, H2BC6, PNPLA7, NR3C2, PHF21B, YIPF7, ARX, INSYN2A, NFIC, EGR3, ADSS1, AMIGO1, MMP28, IFTAP, UNC5CL, LURAP1L, CCDC78, DNAH14, MYL6B, C4orf17, SLC13A3, C2, GRIP2, CYCS, SVIL, DDX39B, EMC6, KCNH3, SLC2A5, TDRD9, LEAP2, PATL2, FBXO2, CDK18, STRADB, NDUFC1, FXYD3, ZNF418, MYO5B, GRAMD1B, ALDH1A1, ACOT13, HDIP1, IFITM1, UGT2B7, PLIN4, TBX15, ZNF680, CCER2, PPM1L, HSF1, MYL4, GMPR, PTGR2, RPL3L, ACTR3C, MVD, KLF4, KREMEN1, PTGES3L, DCUN1D2, BAG2, SSBP4, DUSP28, ATP5MF, PKHD1, EEF1A2, FTCDNL1, FILIP1, BCAS1, TM7SF2, APOBEC2, RARRES2, FGFBP2, ZFAND6, GPT, ATP5PF, ZNF124, AIF1L, DDIT4L, TCEA3, NDRG4, SSPN, SSTR5, ZNRF1, NDRG2, EFNA1, DDT, MEGF10, GATD3, COXFA4, SLC6A19, NDUFA1, GAB2, MGST1, C10orf71, STARD4, TIGD4, SIRT4, STAB1, CERS1, USP2, TMEM158, SYTL3, C1orf50, TMEM38A, ASIC4, SPATA25, KRABD2, HEXIM1, ATP1A2, WFDC3, COQ10A, TMEM72, FMNL1, MYH1, COX7B, COPS9, CECR2, MYBPHL, ZNF138, TOGARAM2, SH3BGRL2, CCDC62, EFHD2, PGF, VAV3, RORC, ALAS1, PCBD1, TP53INP2, COQ8A, SIGLEC1, HMGN3, CENPV, EPM2A, GPD1L, FGFR4, IFIT1, PTGS1, COL19A1, TSPAN14, FAM151B, RIDA, UNC119, SLC47A2, KLHL2, BEST3, HDAC4, CIMAP3, RPL27, CADM2, TMEM126B, L3MBTL1, EGR1, SPSB4, SERPINB1, COX5B, DDN, ANKRD2, MRPL15, KIF9, MOSPD1, TIPE3, IL20RA, SDHAF4, RASL10A, ENGASE, CCDC154, SLC2A4, RAB37, KLHL24, PPP1R12B, MAP1LC3B, ASB14, IL32, FOLR1, VSTM2L, ABCC9, USP54, SAXO2, HRC, NDUFB6, PKIG, CHRNG, AKR1C3, AMPD1, MREG, KCNN3, KCNK3, OSR2, NR4A1, SLC45A3, TSLP, KAT2A, MYH7B, ATP5PO, CFAP92, GCNA, FXYD4, TUB, DEPTOR, FLACC1, RBP1, NHERF2, MOCS2, KCTD12, FNDC5, TSPAN18, GNG5, TNIK, HTR3E, MYL3, HSD17B7, APOL5, AXIN2, FBXO10, HOPX, FZD9, BEAN1, C12orf42, NFASC, TSPAN33, C7, SIRT2, RRAGD, DRC8, TTC34, L2HGDH, LRRN3, PPP4R4, RAB3A, RHPN1, SLC26A4, TTYH2, PGA5, RFTN2, SLCO5A1, PCDHGA11, TNFRSF21, ESYT3, TTC36, JAG2, TRIM45, RBM38, TPD52, JPH1, DMTN, FAM209B, INTS6L, FABP3, BICDL1, LRRC2, CFAP61, AK9, UBE3D, NDUFB5, PPM1K, LAPTM5, CBX7, TFF3, NEURL1, SNX20, GSDMC, CNIH3, POPDC3, GNAT1, GPBAR1, NDUFS3, ADAMTS4, SLC27A3, DNMT3L, CLEC2B, MX2, DNAH10, H3C6, CDH23, LOC124904411, NUDT8, ACTA1, ADAM8, PPP1R3F, ASPRV1, ABCD2, PRR35, SLC25A21, PTPRR, NLRC3, LAD1, C1orf105, FAM180B, SPRYD4, SLC38A5, HEY1, APOE, TLCD4, DLGAP1, LAGE3, TMEM233, MLXIP, SLC5A5, MCRIP2, LSM10, ANKRD35, LMTK1, RASL11A, KANSL1L, ZNF385D, MYF6, TRIM75, SGK2, ABCB9, DUSP26, LRRC14B, DLG2, SESN3, PRUNE2, ZC3H8, KGD4, VAMP5, SCD, PRKAB2, UBL5, ZNF483, SLC16A10, FRK, BTG1, SHF, SCN1B, ATP5MK, CXCL8, RINL, KLHL31, CACNG1, UBTD1, STAB2, FSTL4, EFCC1, PLEKHG7, GBP2, BHMT2, HTR2B, ABLIM3, ARRDC4, ATP6V0E2, TIMM8A, CDON, OMA1, UQCR11, ASIC3, GPAT3, PRKAA2, MYMX, POLB, SELENOP, NRAP, MRM1, ACAT2, ITGA10, GPER1, ZNF705G, UTS2R, CCDC7, ANO5, PLAAT5, RASL10B, DGKD, PLA2G3, RND2, GSTT2B, DNHD1, SCARF1, TRIM54, SNRPN, AGL, PDZK1, MRPL33, RASSF4, RYR1, CEACAM19, SFXN4, PLAAT2, PLAAT4, CLCN5, TMT1B, FITM1, ATP8A1, DHCR7, CPEB3, SHC2, ASIP, RBM24, SLC29A2, EIF1AY, GPR153, ZNF589, PLCL2, PLCB2, ASTN2, PGA4, MESP1, ERP27, ADCY1, SEPTIN4, IFI44L, EGLN3, PIK3C2B, LNP1, CD163, APOO, TMC6, ATP2A1, NOXO1, ZDHHC22, TSPAN7, IL34, ADGRV1, CCDC169, FN3K, HYAL4, ICAM4, ZNF423, AGAP2, TNNI2, APOC1, PARD6A, PRKAG3, MINDY1, PPTC7, ST8SIA2, PCDHGB5, CCDC28B, GOLGA8B, CTSH, CASP9, INKA2, SACK1H, LRFN4, NEU4, CDH17, TMEM205, CXCR4, CAMK2A, TBX1, SULT4A1, SBK2, ZFP36, ZAP70, ANKRD10, WFDC1, STOX2, HSPB2, FDPS, MYBPC2, SEMA6B, SH3BGR, PPP1R27, SCUBE2, RASGRP2, SEC61A2, TTC13, LRRC20, COQ9, LAMA4, MYOZ2, C4orf36, TRAPPC2L, COBL, IL6R, FAM153A, TEAD4, FOXO6, ARPP21, LBHD1, ANKRD13B, MYH3, FAT3, GNAL, VPS28, KCNC4, AKR1C1, LDB3, AGO4, RAB9B, BCAM, ECHS1, SLC6A13, MYH2, C16orf86, RGS16, MLLT11, RTN4R, GPRC5C, PARP9, ZNF280B, PSTK, TNFRSF25, COL25A1, MYH6, RALGPS1, WSCD1, MYPN, GABBR2, GDF9, RAB17, SATB1, FGD3, BRF1, VSIG10L, DMAC1, KCNQ4, PHYH, ABCC5, APOL4, DBNDD1, PPP1R3A, TMOD1, SYNGR2, ENO3, BCL3, BOC, PRODH, TPD52L1, PNLIPRP3, ACACB, CACNG6, CRB1, FMO3, DBH, RDH5, STRIT1, CHD7, LRRC66, PRRT1, PROB1, CMIP, FBLIM1, FMO1, SLC15A2, MAP1LC3B2, MYMK, C5orf63, LCN8, NPPA, INSIG1, ELMO1, PSEN2, DLK2, OTOF, ENTREP1, BLCAP, SPX, ADAMTSL2, MROH8, SETD7, AKNAD1, IDUA, MED11, PYGM, DMAC2L, OAS1, RERE, VMP1, NME9, TMEM64, TMEM182, DNM1, MPC1, EOLA1, RIMS3, RGR, CXCL12, ESRRA, GABARAPL2, POLE4, TRAPPC6A, S100A4, MRLN, BAALC, TGFB3, VWA5A, DNAJC19, ACO2, DDIT3, CALCRL, MIPOL1, SPTBN2, ISG15, COA6, RETREG1, NEB, IDH2, NDUFB9, CCDC88C, MMP15, HIPK3, YPEL3, RAD9B, FAM78A, NDUFA3, HHATL, MYZAP, NECAB3, FSD2, AVPR2, ITGB1BP2, PRRX1, RNF32, ALDH3A1, SIRAL2, COL22A1, LRP4, CTNNA3, SLC31A2, SOCS1, AK1, KLHL40, PLK3, TMBIM4, LOC102723996, LAMTOR5, PLEKHH3, SLC25A4, MRPL41, PUDP, INO80C, ACADS, LIPG, TMTC1, FZD3, C1orf167, GKAP1, GPX3, SEMA6C, IRAG2, MINAR1, YAF2, TRDN, HEXIM2, KBTBD8, TSTD1, COX17, PDZRN3, MYOM1, CUZD1, CDKL4, SLCO4A1, EGF, KCNA10, OSGIN2, RPRML, ARHGAP45, NDUFA2, ANKRD22, LTAP1, ANAPC16, CFAP70, TCIM, IFI27, TRAF4, FOS, MYADML2, PAX8, PVALB, LTBP3, HID1, TCEAL1, ULK3, LOC102724023, LUC7L, SACK1E, DGKG, ARHGEF37, TTC33, LYRM9, PLEKHG5, NDUFAF4, DPYSL5, GABARAPL1, DEPP1, PLA2G4C, CRELD1, RHBDL1, COL13A1, PSMA6, COX5A, PALS2, PIPOX, HSPB8, CAVIN4, HINT1, ATP1B4, PRSS36, RTN2, NOXA1, UBE2W, CRACR2B, SETBP1, MVK, PDE2A, CCDC17, TIMM8B, LMOD3, CYRIB, LSMEM2, GPM6B, ETFRF1, SMIM26, ADGRG1, IDI1, UNC45B, GADD45G, CLYBL, NDUFB1, CISD1, LIPF, CCDC3, CDC42BPG, AMY2B, TLCD1, NPC2, C19orf47, FGF13, TPRG1, FTCD, MAP3K14, GPR160, CMBL, DGCR6, CYP3A5, CACNA1S, SLC45A2, SREBF1, GLRX, PGM5, TATDN1, ANKAR, SLC25A27, WDR97, HOXA7, KDM6B, ANO2, PTPN5, SLC38A3, ELAVL2, PPFIA4, CAND2, SREBF2, D2HGDH, ZNF692, WNT4, TSACC, AFF3, E2F8, DERL3, REPS2, RAI2, SHLD1, PRRT4, C11orf96, CD300LF, ADAMTSL4, RGS2, VWCE, CTRB2, SYPL2, EXOSC5, MYO15A, CLSTN2, AIRE, PLAAT3, RD3, TXLNB, ABCA3, SHD, SPTB, AFAP1L1, LRRC39, MYBPC1, RTN4RL1, CGRRF1, PMAIP1, LCNL1, PJVK, MICOS13, LGALS12, PIM3, DUSP22, SCN4A, ASB16, STN1, PKD1L2, C14orf39, NT5M, MYOT, UMODL1, TCEAL7, LPCAT4, SLC9A2, ATF5, SRPK3, CES3, NFKBIB, MYLK3, ZSCAN4, LSP1, UGT2B4, DLL3, PLCD4, MTERF2, MYL1, CLDN5, TBX3, HR, DHRS7C, RERG, GPR88, SPMIP1, MAPRE3, SERINC2, MACROD1, XIRP2, C14orf132, TMEM38B, HYKK, NT5C1A, COL9A2, MAPK15, RPS27A, ZBP1, DNAH1, PROX1, SHISA4, ABCA7, ALG10B, KCNH2, PTK6, LAMA5, ARTN, SELENOI, CHRND, HSPB3, AGBL1, ARG2, PNMT, TMEM121B, QPRT, CXCL2, STRIP2, INPP1, SLC40A1, SLC29A1, TNNI1, IRF7, COA5, PGGHG, TMEM120A, ZC2HC1C, MYO1G, OLFM2, COX7A2, AKAP3, EPSTI1, AKAP1, TANGO2, FHAD1, UCP2, FBP2, FAM9C, PVR, TRIM69, PLPPR1, RAD23A, MED31, OGDHL, A2M, CHRD, RPS6KA5, S100A13, NDUFAB1, LRP8, IGSF23, MBP, PACSIN1, RSAD2, ACAD8, AGAP6, C11orf21, NYAP2, LIPH, PKIA, LIAS, PDK4, CLIP4, ASB11, TNNC2, SLC16A4, GPC2, BHLHE41, MYL11, MSS51, COX6C, PNPLA2, CYP3A4, NIPSNAP3B, PRMT1, LARP4, VAMP1, MB, GPR135, RNF122, PARP12, VASH1, ZNF846, SEC31B, AGT, SGCG, FDFT1, ICOSLG, MGST2, SPR, PWWP2B, LPIN1, MAMSTR, CALM1, PLCL1, SPATA24, MSMO1, MX1, TBC1D8, MTSS1, OTUD1, SLC6A8, TTC32, KISS1, MCEE, HMGCS1, CD34, MRPS6, HGD, TPM2, TTC39A, USP6, MRPS12, RILP, RC3H2, DTWD2, REEP1, HES6, WNT11, ATP2B3, CRADD, FAM227B, CYC1, HSF4, ACTN2, NKX3-2, RAB6B, SLC2A11, MAPK10, ERBB3, CORO6, SH2B2, CAPN6, C1orf162, LYSET, WIPF3, AK7, CD36, RRAD, GRM1, ICAM2, GEM, ANGPTL7, CKM, SCNN1D, ADAMTS9, MMP1, TFCP2L1, CHGB, CARNS1, MLXIPL, HLA-F, SELENOW, THRSP, SPRY1, DMPK, POR, MYOM3, OIT3, FAM89B, PCDHGA8, NDUFB3, SLC49A3, RANBP3L, EPCIP, KDM7A, CMC1, TSPAN13, SCRG1, KICS2, MTLN, IZUMO4, SOX8, MYL5, PTGDS, USP18, HJV, GVQW3, POPDC2, HSPE1, SMIM5, ERC2, MAFA, ASB2, PRKN, TMT1A, LIMK2, BEX2, SLC24A2, COG2, TAL2, GJD4, EXOC3L4, BPHL, MFSD2A, CIAO2B, PGAM2, FBXO32, S100A1, RXRG, LMOD2, CEBPA, EML6, ZDHHC21, CES4A, COX14, IGFL4, N4BP3, NTHL1, BCL2L11, ACSBG1, ACYP2, PRXL2A, IRF6, CKB, ABCG2, PGPEP1, CYP19A1, PAAF1, ST6GALNAC4, AGBL3, KCNJ11, CATSPERT, SMIM30, PIERCE2, PPARGC1A, RGS11, AMN1, LRRN1, L1CAM, PTP4A3, CPLX1, EHBP1L1, ACOT11, XAF1, TRIM63, TLL2, CDK20, CASQ1, CYB5R1, PPM1E, LGI4, NME1, ITGB6, KLHDC2, GTF3A, SLC26A7, PHKG1, TCP10L, RGL4, CSMD1, MYOM2, HLF, RNF125, COLQ, IGSF22, ALS2CL, UQCC6, SETD6, CHCHD10, KIF26B, AKR1C2, NDUFS2, POU6F1, RBM44, NMB, CYP2R1, FAM13C, COA1, CA7, FHIT, CREG2, GOT1, TRIM7, C11orf71, CASKIN1, DNAH17, ENHO, MACROD2, STON2, GDPD1, C22orf39, KCNC1, IQANK1, PRSS56, GATM, DRP2, LRRC43, CYP3A7, LRRC56, COX6A2, TMEM169, RBP2, EME2, ZBTB20, MRPL34, MCHR1, CTNNA2, MGAT4A, HERC6, CARF, MMAB, FAM184A, MYL2, PITX3, EAF2, PCSK4, PLA1A, INPPL1, ATXN1, FOXA1, TAS1R1, BID, MLIP, ZCWPW1, CBFA2T3, MAL, CST7, FSD1L, CASQ2, PCBP3, REEP2, COL21A1, DLL1, PACS2, CACNA2D1, CACNA1H, EPO, ZSWIM7, MYBPH, ADPRM, OR7A5, ABLIM2, CLCN4, FRAT2, ARHGAP4, GAMT, DNM3, DOCK11, TTLL11, SLC8A3, TFRC, TRPM8, YBX2, TRIM72, ANK1, SLC7A7, MLLT6, LACTB2, F13A1, DCLK1, DMBT1, VDAC3, ALPK3, C6orf52, COA4, ZBTB18, SLC6A12, C9orf72, BIN1, RSKR, FHL1, CASS4, ADGRA1, PLEKHB1, GSTM4, ATP6V1G2, SLC25A23, SRL, HAGH, SBK1, ACHE, BRMS1L, PLXNA2, OBSCN, ARHGAP9, SNCB, TAMALIN, CRYAB, MYT1L, SLC4A11, LIN7B, PLEKHD1, SLC7A8, SLC25A34, KCNS3, HIP1, PRSS35, GPD1, MYLK4, SPTBN4, PCSK9, MST1, HES2, STAC3, THEMIS2, TECTA, PCBD2, C4orf54, TIMM17B, UNC79, ANGPTL6, SMYD1, LDLR, SOHLH2, AEBP1, TIMM23B, IFI6, CHADL, OVCH1, SDHAF3, IMPG2, VASH2, PGA3, ATP5F1C, SYT6, DBP, LAMC3, HAGHL, LINC02798, PFDN4, RPH3AL, DNALI1, FER1L6, SLC44A3, PARM1, ITM2C, GSTM3, CORO7, MOAP1, KCNT1, CASZ1, KIFC2, BCKDK, SLIRP, MEF2A, DCP2, TYW1B, SLC12A7, SMDT1, ETV7, TAF9B, FBLN2, PCARE, PSME1, ENAM, CCT6B, MLLT3, LRRK2, ASPNAT, LRRN4CL, PWWP3B, ADSL, NRCAM, COLEC12, PDLIM3, FXYD1, CYBA, GRB14, TNNT1, INHBE, NAPEPLD, SYNPO2L, PM20D2, HMBOX1, UQCC2, CELA3A, KPNA5, NKD1, CAMK2B, PHOSPHO1, ZBTB7C, AGMAT, TMEM143, AKR1B15, PIGP, CREM, FBXL22, RBFOX1, ENPP4, BTBD6, ACSF2, CYSTM1, P2RX5, HSD11B1, VAX2, ISYNA1, ATP6V0B, MAP1LC3C, FAM222A, SH2D6, HSD11B2, LYPLAL1, CPEB2, UQCR10, KCNJ2, WFIKKN2, DNAH7, KLHL41, RIPOR2, CEACAM16, TNFAIP2, KLRG1, UBE2D4, COL10A1, CDKN1C, GARIN5A, FRMPD1, ME1, ARMS2, MYCL, PCDHGA9, PECAM1, OAS2, MANEAL, ADRA1B, TMEM25, IL17B, DNAJA4, PRR33, NEURL2, ISLR, NRIP2, TMSB4Y, KCNJ12, TMEM225B, MTHFD2L, ST8SIA5, ARHGAP8, NMRK2, C1orf54, CDKN2B, PTBP2, PAXX, DIRAS3, DGLUCY, CKMT2, C1QL4, KCND2, CSRP3, TNNC1, LDHD, CDKN1A, IFFO1, PAIP2, UQCRC2, ARHGAP27, FBXO24, PLGRKT, TNNT3, MISFA, RAB15, ADCK5, CCDC195, PHKA1, TMEM41A, TPPP3, NCBP2AS2, FOXO4, PVALEF, POPDC1, IL2RG, LRTM1, KCNIP3, KLHL3, GPRC5B, JMJD7-PLA2G4B, PPARGC1B, CCDC141, FUNDC2, TMEM140, SPNS2, IRF9, FOSB, AOC1, NAAA, KAZALD1, NR1D1, CFL2, RPAIN, RAB26, RNF207, C12orf60, SARNP, BMP2, PADI2, GRM8, MOB1B, TTN, SEPTIN5, RAG1, CCDC69, ATP5ME, F12, TMCC3, PGBD5, MRPL32, SLCO6A1, MTUS1, PPT2, TMEM229B, FGF9, MYO7A, LGMN, NCR3LG1, ANGPTL1, SERPINF1, ATP2A2, MTX3, HES4, LMO2, SMPX, FBXO30, HGFAC, CELA2B, SLN, MYH8, RASD1, MAN1C1, EXOC6, MRPS33, TCAP, CDA, MYOG, NUDT14, CRIP2, RPS6KL1, STOX1, CELSR1, PROM2, GUCY1A2, EPDR1, TSPAN32, COX11, ASIC1, PLPP7, MPO, BOP1, DES, UQCRQ, PRKCQ, MLX, SSX2IP, H1-0, DBI, PSMG4, GUCA1B, TSPAN1, GADL1, MYH7, CACNB1, WNT10A, MRAP2, DMD, PPP2R3B, TBCEL, SYNPO2, FAM216A, COX7C, CACNA1E, DTNA, CYP2J2, SLC25A35
